Paper: PMC434535
Source: Rummagene, which extracts columns of genes from supplementary tables. Genes are given as human symbols even where the study used another organism, and not in the table's order.

Column: 1479-5876-2-17.nxml--Patient
Caption: IL-2 stimulated cells from the circulating exogenously administered recombinant IL-2. The serum concentration of **6**  Soluble factor (pg/ml) concentrations in the serum of 10 patients who completed the study (only factors that demonstrated significant changes in concentration between the 1st and 4th dose are shown)I309MIP3bTARCE-SelectinExodus2MDCITACLymphMCP3TIMP1HGFIL15MMP13MCP2MIP1bTNFR2TNFaMCP1NAP2IL5MMP8MMP2MCP4IL6RICAM1MMP3MMP10TIMP2VCAM1IP10IL10IL18TNFR1IL16Rantes
Genes (7): EXOSC10, EXOSC2, MRPL28, EXOSC1, EXOSC8, EXOSC9, EXOSC6

Column: 1479-5876-2-17.nxml--Soluble_Factor
Genes (22): MMP2, CCL17, ICAM1, IL5, MMP10, MMP13, MMP8, NAP1L4, VCAM1, IL10, IL6R, CCL7, IL16, TNFRSF1B, MMP3, CCL2, TIMP1, HGF, TIMP2, TNFRSF1A, IL15, IL18
